Paper: PMC9564151
Source: Rummagene, which extracts columns of genes from supplementary tables. Genes are given as human symbols even where the study used another organism, and not in the table's order.

Column: cells-11-03014.nxml--Gene
Caption: hypoxia and that are shared in different cells lines from IPF, Table 2 and **Table 3**  List of up-regulated genes in lung fibroblasts from IPF patients in normoxia and hypoxiaEPAS1TFRCPOSTNEDNRAHOXA5PCDH18ADH1BSLC14A1USP18
Genes (9): ADH1B EDNRA EPAS1 HOXA5 PCDH18 POSTN SLC14A1 TFRC USP18
